Gene lists read by software from the paper's tables and supplementary files (Rummagene). Names were converted to human gene symbols, whatever the organism studied; row order is not kept.

Genes (7): PKD2L1, PKD1L3, DSG1, TAS1R3, DSG2, DSG3, CA4
Column: 41598_2022_Article_25755.nxml--Figure
Caption: a different exon. The qPCR primers used for each gene are presented in Table **8**  Primers used for qPCRFDPSOtop1PKD2L1PKD1L3CA4T1R3GustducinENaCαKrt8DSG1DSG2DSG3Krt10Gapdh

Genes (8): DSG3, PKD1L3, DSG1, PKD2L1, TAS1R3, DSG2, CA4, FDPS
Column: 41598_2022_Article_25755.nxml--Gene
Caption: a different exon. The qPCR primers used for each gene are presented in Table **8**  Primers used for qPCRFDPSOtop1PKD2L1PKD1L3CA4T1R3GustducinENaCαKrt8DSG1DSG2DSG3Krt10Gapdh

Genes (10): PKD2L1, CA4, DSG2, TAS1R2, PKD1L3, FDPS, DSG3, DSG1, KRT10, TAS1R3
Column: 41598_2022_25755_MOESM2_ESM.xlsx-Fig_6-DNA_microarray_analysis
Caption: this study are included in this published article (and its supplementary information 1.docx and **2**)  Supplementary Information 2

Genes (9): TAS1R3, PKD1L3, DSG2, CA4, DSG3, DSG1, KRT10, FDPS, PKD2L1
Column: 41598_2022_25755_MOESM2_ESM.xlsx-Fig_6-Unnamed_41
Caption: this study are included in this published article (and its supplementary information 1.docx and **2**)  Supplementary Information 2

Paper: PMC9732047
